Paper: PMC12796838
Gene lists read by software from the paper's tables and supplementary files (Rummagene). Names were converted to human gene symbols, whatever the organism studied; row order is not kept.

Column: CTM2-16-e70564-s001.docx-2-Gene
Genes (8): ABCG1, CCL2, CD36, GAPDH, ICAM1, IL10, IL6, RPL22

Column: CTM2-16-e70564-s001.docx-3-Gene
Genes (5): COL1A1, COL3A1, GAPDH, MMP9, VCAM1

Column: CTM2-16-e70564-s001.docx-4-Symbol
Genes (5): AK8, PTBP1, RNF207, RPL22, SNX16
